Gene lists read by software from the paper's tables and supplementary files (Rummagene). Names were converted to human gene symbols, whatever the organism studied; row order is not kept.

Genes (14): PICALM, CD14, USP3, RPS5, CSN1S1, ITGB7, PAEP, ATRX, CSN2, NUPR1, KANSL1, NDEL1, TPT1, RHBDD2
Column: peerj-10-13029-s003.xlsx-circRNAs_pVal_FDR-geneName
Caption: genes (03 circRNAs from CSN2 gene, 03 circRNAs from CSN1S1, 01 circRNA from CSN1S2) (**Table S3**)  DE circRNAs between Kashmiri and Jersey cow breeds, their chromosomal location, exon count and size, log2 fold expression, genes with which CircRNAs are related and P-values  Click here for additional data file

Genes (7): RPS5, USP3, PICALM, NDEL1, ATRX, KANSL1, NUPR1
Column: peerj-10-13029-s002.docx-0-Target_genes
Caption: 21 DE circRNAs were mapped with the threshold of e-value <0.00001 and similarity >85% (**Table S2**)  Comparative analysis of the CircRNA with known circRNAs  Click here for additional data file

Genes (13): RHBDD2, CSN1S1, ITGB7, PICALM, CSN2, NUPR1, KANSL1, NDEL1, CD14, TPT1, USP3, PAEP, ATRX
Column: peerj-10-13029-s004.xlsx-DE_cirRNAs-geneName
Caption: pathway and PI3K-Akt signaling pathway, NF kappa B signalling pathway, and cell adhesion molecules (**Tables S4**)  The DE CircRNAs between Kashmiri and Jersey cow breeds, different biological, molecular and cellular functions with which these circRNAs are associated  Click here for additional data file

Genes (6): PAEP, RPS5, CSN1S1, CSN2, NUPR1, TPT1
Column: peerj-10-13029-s004.xlsx-Highly_Expressed_cirRNA_EXP-geneName

Genes (7): CD14, TPT1, KANSL1, USP3, ITGB7, NDEL1, RHBDD2
Column: peerj-10-13029-s004.xlsx-cirRNA_UPREG_Jersey-geneName

Genes (7): PAEP, PICALM, ATRX, CSN1S1, CSN2, NUPR1, NDEL1
Column: peerj-10-13029-s004.xlsx-cirRNA_UPREG_Kashmiri-geneName

Paper: PMC8896013
